Paper: PMC6173941
Gene lists read by software from the paper's tables and supplementary files (Rummagene). Names were converted to human gene symbols, whatever the organism studied; row order is not kept.

Column: 12881_2018_Article_696.nxml--Gene
Caption: WES and targeted genotyping [9], but not in neonates born at term (Tables 1, **2**)  SNPs EvaluatedDEFB1MBL2METTL7Brs138407179rs146636131
Genes (260): NGB, KLHL33, RGS11, KCNJ18, MAGEE2, MLF1, KLK4, DNAH14, HSD17B13, RPTN, CLEC2A, COQ6, MCEMP1, PKD1L2, ATP2C2, TMX4, ALDH3B1, CCDC57, CCDC3, CETP, ZNF154, ZNF200, PHF19, PLCL2, ZNF107, ULBP3, SDSL, RNF212, ZIM3, MLANA, GNB3, FMO1, MUC12, RNF133, BCLAF1, SLC10A5, TMEM70, WDR49, AHCTF1, MGAT4D, CEP135, KIAA0753, C12orf42, SLC5A8, LFNG, FREM3, H1-6, OR8U8, EVPLL, KIAA0319L, ELP4, LHX4, AMZ1, UGT1A7, MIB2, TMT1B, CCDC60, LILRB2, LRTM3, VWCE, CAPN11, TAS2R19, PXDNL, POLR3B, OR2M4, SLC16A4, KIF27, ANKRD65, PCSK6, ZSCAN9, PCDHGA10, PDE5A, AP5Z1, EFCAB5, MBL2, SINHCAF, REDIC1, DEFB1, MARK1, COL6A5, MST1R, ZAN, KCNJ16, ABCC3, FXYD3, SCUBE2, KLHDC7A, RPGRIP1, LY9, SCD5, PLA2R1, PCSK9, ACSM3, WDR33, CAMK4, SLC22A24, TAS2R46, PTGDR, ABCA7, GAL3ST4, EIF3J, EYS, SCAND1, C20orf173, TOGARAM2, MROH2B, KCNMB3, IQCE, ZBED8L, GUCA1C, MROH2A, UMODL1, CLEC4A, CFHR4, ACOXL, STMND1, TOR1AIP1, EPB41L4A, GCAT, NUDT7, OR5A1, EBLN2, PSME1, MALRD1, KRT74, VSIG10L, HRG, CBY2, ECHDC2, MYOM3, ZNF211, CACNA1A, TAS2R20, RABEP1, MUC19, TMEM150B, HMCN2, EFCAB13, PCOLCE2, PROSER3, ALPK1, UGT2A1, DNAH10, FASTKD1, ELOVL5, AZU1, BPIFB6, CYP1A2, ZNF486, ZP4, CPA3, GPR148, C12orf56, EVC2, EOGT, PDIA6, MATK, KLHDC9, FCRL6, P2RY4, QTMAN, OR10Z1, CARD6, HKDC1, ZNF718, MDN1, RNPC3, CHD1L, C18orf54, BCL2L12, NIPSNAP3A, ZNF135, DTHD1, CLEC6A, ZNF594, OPRM1, CPA6, TREX2, ADAMTS14, GP6, PLCXD2, HERC6, UPK3A, ITGA10, DRD4, ZNF665, C9orf50, HTR4, ACTN2, ANGPTL7, CTSV, OR8I2, CD1A, EGF, PZP, PLCD4, TTC22, WRN, TRIOBP, AOAH, PRSS41, SLC2A5, DRC12, SAXO6, OR10K1, MAFA, NME3, CCT8L2, PADI2, NCOA1, TCHHL1, OR6C6, FTCD, AP3B1, MIB1, FAM227B, CPO, COL6A6, METTL2A, OR4M2, OAS1, SFTPD, KLRF1, EDDM3A, DCDC1, RAB34, PEG3, ACAD11, RABEPK, NLRP12, SPATA24, PSRC1, UBAP1L, DACT2, TSPAN19, PEX7, OR5M11, ODAD4, FDXR, KCNU1, FBXO48, SLC22A11, PTBP3, UTS2B, DLEC1, ABCB5, OR1G1, HSD17B14, LTBP4, FAM187B, OR10R2, JMJD7-PLA2G4B, TTLL3, HEPHL1, EVPL, ENGASE, GSG1, DCHS2, PIF1, SLC6A18
